Source: Rummagene, which extracts columns of genes from supplementary tables. Genes are given as human symbols even where the study used another organism, and not in the table's order.

Genes (12): ALDOB DGUOK DLD EIF2AK3 GFM1 LARS1 MPV17 NBAS POLG SCYL1 TRMU TSFM
Column: 12876_2017_636_MOESM3_ESM.docx-0-Gene
Caption: variations. Suspected pathogenic variations in genes known to be associated with ALF (Additional file **3**)  Reported genes associated with acute liver failure. (DOCX 16 kb)

Paper: PMC5477288
